Paper: PMC13743420
Source: Rummagene, which extracts columns of genes from supplementary tables. Genes are given as human symbols even where the study used another organism, and not in the table's order.

Column: mmc4.xlsx-Sheet2-Unnamed_1
Genes (2262): A1BG, A2M, AAMDC, AARS1, ABCB6, ABCC1, ABCC4, ABCF1, ABHD10, ABHD11, ABHD14B, ABHD16A, ABI1, ABLIM3, ABRACL, ACAA1, ACAA2, ACADM, ACADVL, ACAT1, ACAT2, ACE, ACHE, ACLY, ACO1, ACO2, ACOT7, ACOT9, ACOX1, ACP1, ACP2, ACP5, ACSL1, ACSL4, ACSL5, ACTB, ACTBL2, ACTG1, ACTN1, ACTN4, ACTR10, ACTR1A, ACTR1B, ACTR2, ACTR3, ACY1, ACYP1, ADAM10, ADAM17, ADAMDEC1, ADAMTS13, ADAMTS5, ADAMTSL4, ADCY6, ADD1, ADD2, ADD3, ADGRE5, ADGRF5, ADGRG3, ADGRG6, ADH1A, ADH1B, ADH4, ADH5, ADH6, ADIPOQ, ADPRH, ADSL, AEBP1, AFM, AFP, AGER, AGL, AGPAT1, AGPS, AGR3, AGT, AHCY, AHCYL2, AHNAK, AHSG, AIF1, AIFM1, AK1, AK2, AK3, AKAP19, AKR1A1, AKR1C2, AKR7A2, AKT2, ALAD, ALB, ALCAM, ALDH16A1, ALDH1A1, ALDH3A2, ALDH9A1, ALDOA, ALDOB, ALDOC, ALG11, ALOX12, ALOX5, ALOX5AP, ALPL, AMBP, AMPD2, AMY2A, ANG, ANGPTL3, ANGPTL4, ANGPTL6, ANK1, ANO6, ANPEP, ANTXR1, ANTXR2, ANXA1, ANXA11, ANXA2, ANXA3, ANXA4, ANXA5, ANXA6, ANXA7, AOC3, AP1B1, AP1G1, AP1M1, AP1S1, AP1S2, AP2A1, AP2B1, AP2M1, AP2S1, AP3B1, AP3D1, AP3M1, AP3S1, APCS, APEH, APEX1, APLP1, APMAP, APOA1, APOA2, APOA4, APOA5, APOB, APOC1, APOC2, APOC3, APOC4, APOD, APOE, APOF, APOH, APOL1, APOM, APP, APPL2, APRT, ARAP1, ARCN1, ARF1, ARF4, ARF5, ARF6, ARFIP1, ARG1, ARHGAP1, ARHGAP17, ARHGAP18, ARHGAP4, ARHGAP45, ARHGAP6, ARHGDIA, ARHGDIB, ARHGEF1, ARHGEF2, ARHGEF7, ARL6IP5, ARL8A, ARL8B, ARPC1A, ARPC1B, ARPC2, ARPC3, ARPC4, ARPC5, ARPC5L, ARPP19, ARR3, ARRB1, ARSD, ASAH1, ASAP1, ASAP2, ASL, ASPDH, ASPH, ASPN, ASS1, ATE1, ATG9A, ATIC, ATL1, ATL3, ATP10A, ATP1A1, ATP1B3, ATP2A2, ATP2A3, ATP2B4, ATP5F1A, ATP5F1B, ATP5F1C, ATP5F1D, ATP5ME, ATP5MF, ATP5MG, ATP5MK, ATP5PB, ATP5PD, ATP5PF, ATP5PO, ATP6AP1, ATP6AP2, ATP6V0A1, ATP6V0D1, ATP6V1A, ATP6V1B2, ATP6V1C1, ATP6V1E1, ATP6V1G1, ATP6V1H, ATP8A1, ATRN, ATXN2L, AZGP1, AZU1, B2M, B3GNT8, B4GALT1, BAG5, BAG6, BAIAP2, BAIAP2L1, BANF1, BASP1, BAX, BCAM, BCAP29, BCAP31, BCHE, BCL2L1, BDNF, BHMT2, BID, BIN2, BKGD, BLMH, BLVRA, BLVRB, BMP1, BPGM, BPI, BPIFA1, BPIFB1, BPNT1, BRK1, BROX, BSG, BST1, BTD, BTK, BTN3A2, BZW1, BZW2, C16orf54, C1QA, C1QB, C1QBP, C1QC, C1R, C1RL, C1S, C1orf198, C1orf56, C2, C3, C4A, C4B, C4BPA, C4BPB, C5, C5AR1, C6, C7, C8A, C8B, C8G, C9, CA1, CA2, CA4, CAB39, CACNA2D1, CACYBP, CAD, CALCOCO1, CALD1, CALHM5, CALML5, CALR, CALU, CAMK1, CAMP, CAND1, CANX, CAP1, CAPG, CAPN1, CAPN2, CAPNS1, CAPZA1, CAPZA2, CAPZB, CARHSP1, CARS1, CASP14, CASP3, CASP6, CASS4, CAST, CAT, CAVIN2, CBL, CBR1, CCDC110, CCDC22, CCDC47, CCDC80, CCK, CCL14, CCL15, CCL16, CCL18, CCL19, CCL21, CCL22, CCL23, CCL27, CCL5, CCM2, CCN2, CCN5, CCNY, CCS, CCT2, CCT3, CCT4, CCT5, CCT6A, CCT7, CCT8, CD109, CD14, CD151, CD163, CD177, CD226, CD2AP, CD34, CD36, CD37, CD38, CD40, CD40LG, CD44, CD47, CD48, CD55, CD58, CD59, CD5L, CD69, CD81, CD84, CD8A, CD9, CDA, CDC37, CDC42, CDC42BPB, CDC50A, CDH1, CDH13, CDH2, CDH5, CDHR2, CDK17, CDS2, CDV3, CEACAM1, CEACAM6, CEACAM8, CELF2, CELSR2, CEMIP, CERS2, CES1, CETP, CFB, CFD, CFH, CFHR1, CFHR2, CFHR3, CFHR4, CFHR5, CFI, CFL1, CFP, CHAD, CHGA, CHI3L1, CHID1, CHL1, CHMP1B, CHMP2A, CHMP5, CHMP6, CHP1, CHRD, CHRDL1, CIB1, CIRBP, CISD2, CKAP5, CKM, CKMT1A, CLCN4, CLDN5, CLEC12A, CLEC1B, CLEC2L, CLEC3B, CLIC1, CLIC4, CLIC5, CLINT1, CLIP2, CLTA, CLTB, CLTC, CLU, CMIP, CMPK1, CMTM5, CMTM6, CNBP, CNDP1, CNDP2, CNN2, CNP, CNPY2, CNPY3, CNST, CNTN1, COASY, COL14A1, COL15A1, COL16A1, COL18A1, COL1A1, COL1A2, COL4A2, COL6A1, COL6A2, COL6A3, COLEC10, COLEC11, COMP, COMT, COPA, COPB1, COPB2, COPE, COPG1, COPS2, COPS3, COPS4, COPS5, COPS6, COPS8, COPZ1, CORO1A, CORO1B, CORO1C, COTL1, COX4I1, COX5A, COX5B, COX6B1, COX6C, COX7A2, CP, CPB2, CPM, CPN1, CPN2, CPNE1, CPNE2, CPNE3, CPOX, CPPED1, CPT1A, CR1, CRIP1, CRIP2, CRISP3, CRISPLD2, CRKL, CRLF3, CRP, CRTAC1, CRYAB, CRYZ, CS, CSF1R, CSK, CSNK1G1, CSNK2B, CSRP1, CST3, CST6, CSTB, CTBS, CTDSP1, CTHRC1, CTNNB1, CTPS1, CTPS2, CTSA, CTSB, CTSC, CTSD, CTSF, CTSG, CTSH, CTSS, CTSW, CTTN, CUBN, CUL2, CUL3, CUTA, CXCL12, CXCL2, CXCL3, CXCL5, CYB5A, CYB5B, CYB5R1, CYB5R3, CYBA, CYBB, CYC1, CYCS, CYFIP1, CYFIP2, CYP1A2, CYP2C9, CYP2D6, CYP2D7, CYP2E1, CYRIB, CYTH2, CYTL1, DAAM1, DAB2, DAD1, DAG1, DAPP1, DARS1, DAZAP1, DBH, DBI, DBN1, DBNL, DCD, DCTN1, DCTN2, DCTN3, DCTN4, DCUN1D1, DCXR, DDAH2, DDB1, DDI2, DDOST, DDRGK1, DDT, DDX1, DDX17, DDX3X, DDX6, DECR1, DEFB1, DENND3, DENR, DERA, DERL1, DHRS7, DHX9, DIABLO, DIAPH1, DIPK2A, DKK2, DLAT, DLD, DLG2, DLST, DMKN, DMTN, DNAH5, DNAJA1, DNAJA2, DNAJB1, DNAJB11, DNAJC13, DNAJC5, DNAJC7, DNASE1L1, DNASE1L3, DNM1, DNM1L, DNM2, DNM3, DNPEP, DOCK10, DOCK11, DOCK2, DOCK5, DOCK8, DOK1, DOK2, DOK3, DPM1, DPP3, DPP4, DPYSL2, DSC1, DSC3, DSG2, DSP, DST, DSTN, DTD1, DTYMK, DUSP23, DUSP3, DUT, DYNC1H1, DYNC1LI1, DYNLL1, DYSF, ECE1, ECH1, ECHS1, ECM1, ECM2, EDC3, EDF1, EDN3, EEF1A1, EEF1B2, EEF1D, EEF1E1, EEF1G, EEF2, EFEMP1, EFHD2, EFR3A, EHBP1L1, EHD1, EHD3, EHD4, EIF1, EIF2S1, EIF2S2, EIF2S3, EIF3A, EIF3B, EIF3E, EIF3F, EIF3G, EIF3I, EIF3J, EIF3K, EIF3L, EIF3M, EIF4A1, EIF4B, EIF4E, EIF4G1, EIF4G2, EIF4G3, EIF4H, EIF5, EIF5A, EIF5B, ELANE, ELMO1, ELN, ELOB, ELOC, EMC1, EMD, EMILIN1, EMILIN2, EML2, EML3, ENDOD1, ENG, ENO1, ENO2, ENO3, ENPP2, ENPP4, ENSA, EPB41, EPB42, EPHX1, EPHX2, EPRS1, EPS15, EPS15L1, EPX, ERAP1, ERBIN, ERGIC1, ERH, ERLIN1, ERMAP, ERP29, ERP44, ESAM, ESD, ESYT1, ESYT2, ETF1, ETFA, ETFB, ETHE1, EVA1B, EVI2B, EXOC1, EXOC2, EXOC3L4, EXOC4, EZR, F10, F11, F11R, F12, F13A1, F13B, F2, F2RL3, F5, F7, F8, F9, FABP1, FABP4, FABP5, FAF1, FAH, FAM107B, FAM162A, FAM177A1, FAM234A, FAM3C, FARSB, FASN, FBLN1, FBLN2, FBLN5, FBN1, FBP1, FBXO7, FCER1G, FCGBP, FCGR2A, FCGR3A, FCGR3B, FCN1, FCN2, FCN3, FDPS, FERMT2, FERMT3, FETUB, FGA, FGB, FGD3, FGFBP2, FGFR1OP2, FGG, FGL1, FGR, FH, FHL1, FHOD1, FIS1, FKBP1A, FKBP2, FKBP3, FLG2, FLII, FLNA, FLOT1, FLOT2, FN1, FN3K, FN3KRP, FNBP1L, FNDC1, FOCAD, FOLR2, FRZB, FSCN1, FSTL1, FTCD, FTH1, FTL, FUCA1, FUCA2, FYB1, FYN, G3BP1, G3BP2, G6PD, GAA, GAK, GANAB, GAPDH, GAPVD1, GARS1, GART, GAS2L1, GAS6, GBE1, GBF1, GC, GCA, GCLM, GDF15, GDF7, GDI1, GDI2, GET3, GFRA2, GGACT, GGCT, GGH, GGT1, GHRL, GID8, GIPC3, GIT1, GLB1, GLIPR2, GLO1, GLOD4, GLRX, GLRX3, GLTPD2, GLUD1, GM2A, GMFB, GMFG, GMPPA, GMPPB, GMPR, GNA13, GNAI1, GNAI2, GNAI3, GNAQ, GNAS, GNAZ, GNB1, GNB2, GNB4, GNG10, GNG11, GNG2, GNG5, GNLY, GNPTG, GORASP2, GOT1, GOT2, GP1BA, GP1BB, GP2, GP5, GP6, GP9, GPD2, GPI, GPLD1, GPR37, GPRC5C, GPS1, GPSM3, GPX1, GPX3, GPX4, GRAP2, GRB2, GREM2, GRHPR, GRK6, GRN, GSDMD, GSK3B, GSN, GSPT1, GSPT2, GSR, GSS, GSTA1, GSTK1, GSTM1, GSTM2, GSTM3, GSTO1, GSTP1, GTPBP2, GUCY1A1, GUCY1B1, GUSB, GYG1, GYPA, GYPC, H1-0, H1-2, H1-5, H3-3A, H4C1, HABP2, HACD4, HADH, HADHA, HADHB, HAGH, HARS1, HBA1, HBB, HBD, HBG2, HCK, HCLS1, HDGF, HDHD2, HEBP1, HECTD3, HEG1, HERC2, HEXB, HGD, HGFAC, HGS, HIBADH, HIBCH, HIGD1A, HINT1, HINT2, HK1, HK3, HLA-A, HLA-B, HLA-C, HLA-DRA, HLA-DRB3, HLA-E, HMCN1, HMCN2, HMGB1, HMGB2, HMGCL, HNRNPA0, HNRNPA1, HNRNPA2B1, HNRNPA3, HNRNPC, HNRNPD, HNRNPF, HNRNPH1, HNRNPK, HNRNPM, HNRNPU, HP, HPCAL1, HPR, HPRT1, HPSE, HPX, HRG, HRNR, HSD11B1, HSD17B10, HSD17B12, HSD17B4, HSD17B6, HSDL1, HSP90AA1, HSP90AB1, HSP90B1, HSPA4, HSPA5, HSPA8, HSPA9, HSPB1, HSPD1, HSPE1, HSPG2, HSPH1, HTRA1, HTT, HUWE1, HYAL1, HYCC1, HYOU1, IAH1, IARS1, IARS2, ICAM1, ICAM2, ICAM3, ICOSLG, IDH1, IDH2, IDH3A, IFI35, IFITM1, IGF1, IGF2, IGF2R, IGFALS, IGFBP1, IGFBP2, IGFBP3, IGFBP4, IGFBP5, IGFBP6, IGFBP7, IGLL1, IHH, IL16, IL1RAP, IL6ST, ILF2, ILK, IMMT, IMPA1, IMPDH2, INF2, INHBB, INHBC, INHBE, INPP4B, INPP5A, INPP5D, INSL3, IPO5, IPO7, IPO9, IQGAP1, IQGAP2, ISLR, ISOC1, IST1, ITGA2, ITGA2B, ITGA5, ITGA6, ITGAL, ITGAM, ITGAV, ITGB1, ITGB2, ITGB3, ITGB5, ITIH1, ITIH2, ITIH3, ITIH4, ITLN1, ITM2B, ITPA, ITPR1, IVD, JAK1, JAM3, JCHAIN, JPT1, JPT2, JUP, KALRN, KCMF1, KCNAB2, KCNN4, KCTD12, KDM5B, KEL, KGD4, KHSRP, KIAA0319L, KIAA0513, KIF2A, KIF5B, KLK7, KLKB1, KNG1, KPNA1, KPNA3, KPNA4, KPNB1, KRT1, KRT10, KRT13, KRT14, KRT16, KRT17, KRT18, KRT2, KRT5, KRT6B, KRT6C, KRT8, KRT9, KRTDAP, KTN1, LAMA5, LAMP1, LAMP2, LAMTOR1, LAMTOR2, LAMTOR3, LAMTOR5, LANCL2, LAP3, LASP1, LAT, LBP, LCAT, LCN2, LCP1, LCP2, LDHA, LDHB, LDLR, LDLRAP1, LECT2, LEP, LETM1, LFNG, LGALS1, LGALS3, LGALS3BP, LGALSL, LHFPL2, LILRA3, LIMA1, LIMS1, LIPA, LIPC, LMAN1, LMAN2, LMNA, LNPEP, LNPK, LOX, LOXL1, LPA, LPL, LRBA, LRCH4, LRG1, LRP1, LRP2, LRPPRC, LRRC25, LRRC32, LRRC47, LRRC57, LRRC59, LRRFIP2, LSM1, LSM2, LSM3, LSP1, LSR, LTA4H, LTB4R, LTBP1, LTBP2, LTBP4, LTF, LUM, LY6G6F, LY96, LYN, LYPLA1, LYPLA2, LYVE1, LYZ, LZIC, M6PR, MACROH2A1, MADD, MAGED2, MAGT1, MAN1A1, MAN2A1, MANF, MAOB, MAP1S, MAP2K1, MAP2K3, MAP3K5, MAP4, MAPK1, MAPK14, MAPKAPK3, MAPRE1, MAPRE2, MARCO, MASP1, MASP2, MAT2B, MAVS, MB, MBL2, MBLAC2, MBNL1, MCAM, MCTS1, MCU, MDH1, MDH2, MDK, MDN1, ME2, MEAK7, MEMO1, MEP1A, MEPE, MESD, METAP1, METRNL, MFAP5, MFGE8, MGAM, MGAT1, MGLL, MGP, MGST1, MIA, MICOS13, MIF, MINDY1, MINPP1, MLEC, MLF2, MME, MMP1, MMP14, MMP2, MMP25, MMP7, MMP8, MMP9, MMRN1, MMRN2, MMS19, MNDA, MOB1A, MOB4, MOGS, MPDU1, MPIG6B, MPL, MPO, MPP1, MPST, MRPL12, MSLN, MSN, MST1, MT-CO2, MTAP, MTCH2, MTDH, MTHFD1, MTM1, MTMR12, MTPN, MTSS1, MTURN, MUC1, MUC5B, MVP, MYADM, MYCBP, MYCT1, MYDGF, MYH14, MYH9, MYL1, MYL6, MYL6B, MYL9, MYLK, MYO18A, MYO1C, MYO1F, MYO1G, NACA, NAGK, NAGLU, NAMPT, NAP1L1, NAP1L4, NAPA, NAPG, NAPRT, NAXE, NBEAL2, NCAM1, NCEH1, NCF1, NCF2, NCK2, NCKAP1, NCKAP1L, NCKIPSD, NCSTN, NDUFA10, NDUFA12, NDUFA13, NDUFA5, NDUFA9, NDUFB10, NDUFS1, NDUFS2, NDUFS3, NDUFS8, NDUFV1, NECAP2, NECTIN2, NEDD8, NEK9, NENF, NEXN, NFKB1, NHERF1, NHERF2, NHLRC2, NIBAN1, NID1, NID2, NIF3L1, NINJ1, NIPSNAP3A, NIT1, NIT2, NLRX1, NMB, NME1, NME2, NNMT, NNT, NOTCH3, NOTUM, NPC2, NPEPPS, NPLOC4, NPNT, NQO2, NRAS, NRBP1, NRGN, NRP1, NSF, NSFL1C, NT5C, NT5E, NUBP2, NUCB1, NUCB2, NUCLEOLIN, NUDC, NUTF2, OAF, OCIAD1, OGDH, OGN, OIT3, OLA1, OLFM1, OLFM4, OLR1, ORM1, ORM2, OSTF1, OTUB1, OXCT1, OXSR1, P2RX1, P3H1, P4HB, PA2G4, PABPC1, PACS1, PACSIN2, PAFAH1B1, PAFAH1B2, PAFAH1B3, PAICS, PAIP1, PAK2, PAM, PANX1, PAPLN, PARD3, PARK7, PARVB, PBLD, PBXIP1, PCBP1, PCBP2, PCDH12, PCMT1, PCNP, PCOLCE, PCOLCE2, PCSK1N, PCSK6, PCSK9, PCYOX1, PCYOX1L, PDAP1, PDCD10, PDCD5, PDCD6, PDCD6IP, PDE3A, PDE5A, PDGFA, PDGFB, PDGFC, PDGFD, PDHA1, PDHB, PDIA3, PDIA4, PDIA5, PDIA6, PDLIM1, PDLIM2, PDLIM5, PDLIM7, PEAR1, PEBP1, PEBP4, PECAM1, PEF1, PEPD, PF4, PF4V1, PFAS, PFDN1, PFDN2, PFDN4, PFDN5, PFDN6, PFKL, PFKM, PFKP, PFN1, PGAM1, PGD, PGK1, PGLS, PGLYRP1, PGLYRP2, PGM1, PGM2, PGRMC1, PGRMC2, PHB1, PHB2, PHPT1, PI16, PI3, PI4KA, PICALM, PIGR, PIK3CG, PIK3R1, PIN1, PIP, PIP4K2A, PIP4P2, PIP5K1C, PITHD1, PITPNA, PITPNB, PKHD1L1, PKLR, PKM, PKP2, PLA2G2A, PLA2G4A, PLA2G7, PLCB2, PLCB3, PLCB4, PLCG2, PLEC, PLEK, PLEKHF2, PLEKHO2, PLG, PLGRKT, PLIN3, PLOD3, PLP2, PLS3, PLSCR1, PLTP, PLXDC2, PLXNA4, PLXNB2, PLXNB3, PMPCA, PNKD, PNP, PNPO, PODXL, PON1, PON2, PON3, POSTN, PPA1, PPA2, PPBP, PPCS, PPIA, PPIB, PPIF, PPM1A, PPM1F, PPME1, PPP1CA, PPP1CB, PPP1CC, PPP1R12A, PPP1R14A, PPP1R7, PPP2CA, PPP2R1A, PPP3CA, PPP3R1, PPP6C, PPP6R3, PRAP1, PRCP, PRDX1, PRDX2, PRDX3, PRDX4, PRDX5, PRDX6, PRELP, PREP, PRG2, PRG4, PRH1, PRKAA1, PRKACA, PRKACB, PRKAR1A, PRKAR2A, PRKAR2B, PRKCA, PRKCB, PRKCD, PRKCSH, PRKG1, PRL, PRMT5, PRNP, PROC, PROCR, PROS1, PROZ, PRPS2, PRPSAP2, PRR4, PRRC1, PRSS1, PRTFDC1, PRTN3, PRUNE1, PRXL2B, PSAP, PSAPL1, PSMA1, PSMA2, PSMA3, PSMA4, PSMA5, PSMA6, PSMA7, PSMB1, PSMB2, PSMB3, PSMB4, PSMB5, PSMB6, PSMB7, PSMB8, PSMB9, PSMC1, PSMC2, PSMC3, PSMC4, PSMC5, PSMC6, PSMD1, PSMD11, PSMD12, PSMD13, PSMD14, PSMD2, PSMD3, PSMD4, PSMD5, PSMD6, PSMD7, PSMD8, PSMD9, PSME1, PSME2, PSMF1, PSTPIP2, PTBP1, PTGDS, PTGES3, PTGS1, PTK2, PTN, PTP4A2, PTPA, PTPN1, PTPN11, PTPN12, PTPN6, PTPRA, PTPRB, PTPRC, PTPRCAP, PTPRG, PTPRJ, PTRHD1, PTTG1IP, PURA, PVR, PXDN, PYCARD, PYGB, PYGL, PZP, QARS1, QDPR, QPCT, QSOX1, RAB10, RAB11B, RAB14, RAB18, RAB1A, RAB1B, RAB21, RAB27A, RAB27B, RAB2A, RAB31, RAB32, RAB35, RAB37, RAB3GAP1, RAB3GAP2, RAB4A, RAB4B, RAB5A, RAB5B, RAB5C, RAB6A, RAB6B, RAB7A, RAB8A, RAB8B, RAC1, RAC2, RAD23B, RALB, RAN, RANBP1, RAP1A, RAP1B, RAP1GAP2, RAP1GDS1, RAP2B, RAP2C, RARRES2, RARS1, RASA1, RASA3, RASGRP2, RBM3, RBP4, RBPMS2, RCC2, RDH11, RDX, RECK, REEP5, REG1A, REG3A, REG4, RELA, RELN, RENBP, RFTN1, RGS10, RGS18, RGS19, RGS6, RHBDF2, RHEB, RHOA, RHOC, RHOF, RHOG, RIC8A, RIMOC1, RNASE1, RNASE2, RNASE3, RNASE4, RNASE6, RNH1, ROBO4, ROCK1, ROCK2, RP2, RPIA, RPL10, RPL12, RPL15, RPL23, RPL4, RPL7A, RPLP0, RPLP2, RPN1, RPN2, RPS12, RPS13, RPS16, RPS18, RPS19, RPS2, RPS20, RPS21, RPS28, RPS3A, RPS5, RPS7, RPS8, RPSA, RRAS, RSU1, RTCA, RTCB, RTN1, RTN3, RTN4, RTRAF, RUFY1, RUVBL1, RUVBL2, S100A10, S100A11, S100A12, S100A4, S100A6, S100A8, S100A9, SAA1, SAA2, SAA4, SACM1L, SAR1A, SAR1B, SARS1, SBSN, SCAMP2, SCAMP3, SCARF1, SCCPDH, SCFD1, SCGB1A1, SCGB3A1, SCP2, SCPEP1, SCYL2, SDCBP, SDHA, SEC11A, SEC13, SEC22B, SEC23A, SEC24C, SEC31A, SEC61B, SEC63, SELENBP1, SELENOF, SELENOP, SELL, SELP, SELPLG, SEMA3B, SEPTIN11, SEPTIN2, SEPTIN5, SEPTIN6, SEPTIN7, SEPTIN9, SERBP1, SERPINA1, SERPINA10, SERPINA11, SERPINA3, SERPINA4, SERPINA5, SERPINA6, SERPINA7, SERPINB1, SERPINB6, SERPINB9, SERPINC1, SERPIND1, SERPINE1, SERPINE2, SERPINF1, SERPINF2, SERPING1, SERPINH1, SFRP1, SFTPB, SFXN1, SFXN3, SH3BGRL, SH3BGRL2, SH3BGRL3, SH3GL1, SH3GLB1, SH3GLB2, SHBG, SHMT2, SIGLEC5, SIRPA, SKAP2, SKIC8, SKP1, SLA2, SLC14A1, SLC16A3, SLC18A2, SLC1A5, SLC25A11, SLC25A24, SLC25A3, SLC25A5, SLC25A6, SLC27A5, SLC2A1, SLC2A3, SLC33A1, SLC35A4, SLC3A2, SLC40A1, SLC44A1, SLC44A2, SLC4A1, SLC6A4, SLC7A1, SLC9A1, SLFN14, SLIT1, SLK, SLPI, SMAD2, SMIM1, SMOC1, SMOC2, SMR3B, SMS, SNAP23, SNAP29, SNCA, SND1, SNED1, SNTB1, SNX1, SNX12, SNX17, SNX2, SNX3, SNX5, SNX9, SOD1, SOD2, SOD3, SORD, SORT1, SPARC, SPARCL1, SPCS2, SPCS3, SPINK5, SPN, SPON1, SPON2, SPP1, SPP2, SPTA1, SPTAN1, SPTB, SPTBN1, SPX, SQOR, SRC, SRGN, SRI, SRPRB, SRSF1, SRSF2, SRSF3, SSBP1, SSC5D, SSR1, SSR4, ST13, ST3GAL6, ST6GAL1, STAT1, STAT3, STAT5A, STAT5B, STC1, STEAP3, STIM1, STIP1, STK10, STK24, STK26, STK3, STK39, STK4, STMN1, STOM, STOML2, STRAP, STRN, STRN4, STT3A, STT3B, STX11, STX4, STX5, STX7, STXBP2, STXBP3, STXBP5, SUB1, SUCLA2, SUCLG1, SUGT1, SULF2, SULT1A1, SUN2, SURF4, SUSD1, SVEP1, SYCN, SYK, SYNCRIP, SYNE1, SYTL4, TAGLN, TAGLN2, TAGLN3, TALDO1, TANGO2, TAOK1, TAOK3, TAP1, TAPBP, TARS1, TBC1D15, TBCA, TBCB, TBXA2R, TBXAS1, TC2N, TCN2, TCP1, TESC, TF, TFG, TFPI, TFRC, TGFB1, TGFB1I1, TGFBI, TGM2, THBS1, THBS4, THSD4, TIMP1, TIMP2, TIMP3, TINAGL1, TJP2, TKFC, TKT, TLN1, TLN2, TM9SF2, TM9SF3, TMBIM1, TMED10, TMED2, TMED4, TMED5, TMED7, TMED9, TMEM33, TMEM40, TMEM43, TMEM63A, TMOD1, TMOD3, TMPO, TMSB4X, TMT1A, TMX1, TMX3, TMX4, TNC, TNFSF13, TNIK, TNPO1, TNXB, TOLLIP, TOM1L2, TOMM22, TOMM70, TOR1A, TOR1AIP1, TOR4A, TPD52L2, TPI1, TPM1, TPM2, TPM3, TPM4, TPP1, TPP2, TPPP3, TPT1, TREML1, TRIM25, TRIM58, TRIP10, TRPC6, TSC22D4, TSG101, TSKU, TSN, TSNAX, TSPAN14, TSPAN15, TSPAN32, TSPAN33, TSPAN9, TST, TTC7B, TTLL12, TTN, TTR, TTYH3, TUBA1A, TUBA1C, TUBA4A, TUBA8, TUBB, TUBB1, TUBB4B, TUBB6, TUBB8, TUBG1, TUFM, TWF2, TXN, TXNDC12, TXNDC5, TXNL1, TXNRD1, TYMP, UBA1, UBA5, UBA6, UBA7, UBASH3B, UBE2K, UBE2L3, UBE2M, UBE2N, UBE2O, UBE2V1, UBL4A, UBQLN1, UBR1, UBR4, UBXN6, UFC1, UFD1, UFL1, UFM1, UGGT1, UGP2, UMOD, UNC13D, UNC45A, UQCR10, UQCRB, UQCRC1, UQCRC2, UQCRFS1, UQCRH, UQCRQ, UROD, USO1, USP14, USP15, USP47, USP5, USP9X, UTRN, UXS1, VAC14, VAMP3, VAMP5, VAMP7, VAMP8, VAPA, VAPB, VARS1, VASN, VASP, VAT1, VAV1, VBP1, VCAM1, VCAN, VCL, VCP, VDAC1, VDAC2, VDAC3, VEGFC, VGF, VIM, VMO1, VNN1, VNN2, VPS13A, VPS13C, VPS18, VPS25, VPS26B, VPS28, VPS29, VPS35, VPS37B, VPS37C, VPS4A, VPS4B, VSIG4, VSIR, VTA1, VTI1B, VTN, VWA5A, VWF, WARS1, WAS, WASF2, WASF3, WBP2, WDFY1, WDR1, WDR26, WDR44, WFDC5, WIPF1, XPNPEP1, XPNPEP2, XPO1, XPO7, YARS1, YES1, YKT6, YME1L1, YOD1, YWHAB, YWHAE, YWHAG, YWHAH, YWHAQ, YWHAZ, ZC3HAV1, ZC3HAV1L, ZG16, ZG16B, ZMPSTE24, ZYX, ZZEF1

Column: mmc5.xlsx-Sheet1-Erythrocyte_contamination_protein; mmc5.xlsx-Sheet2-Table_S6_List_of_protein_contaminants_in_QC_filtration
Genes (26): ALAD, ALDOA, ANK1, BLVRB, BPGM, CA1, CA2, CAT, EPB41, GAPDH, HBA1, HBB, HBD, HBE1, HSPA8, LDHB, PGK1, PNP, PRDX2, PRDX6, SELENBP1, SLC4A1, SOD1, SPTA1, SPTB, TPI1

Column: mmc5.xlsx-Sheet1-Platelet_contamination_protein; mmc5.xlsx-Sheet2-Unnamed_1
Genes (29): ACTB, ACTN1, CAVIN2, CFL1, FERMT3, FLNA, GAPDH, GSN, ITGA2B, ITGB3, MMRN1, MYH9, MYL6, PARVB, PFN1, PKM, PLEK, PPBP, RAP1B, TAGLN2, THBS1, TLN1, TMSB4X, TPM4, TUBA1B, TUBB1, TUBB4B, VCL, YWHAZ

Column: mmc5.xlsx-Sheet1-Coagulation_contamination_protein; mmc5.xlsx-Sheet2-Unnamed_2
Genes (30): APOC3, ATRN, BCHE, C1RL, CDH5, CLU, CST3, DSP, ECM1, F11, F13A1, F2, FGA, FGB, FGG, GP1BA, GP5, GPLD1, HSPG2, KNG1, LTF, MAN1A1, MASP1, PPBP, PROC, SERPINA5, SERPINC1, TENM4, THBS1, WDR1
